Paper: PMC5937573
Source: Rummagene, which extracts columns of genes from supplementary tables. Genes are given as human symbols even where the study used another organism, and not in the table's order.

Column: 7305380.f7.xlsx-Foglio1-SUPPLEMENTARY_TABLE_7_Proteoglycans_in_cancer_target_gene_list_for_PsA_only_active_Psa_common_and_PsA_only_non_active_miRNA_subsets; 7305380.f7.xlsx-Foglio1-Unnamed_1
Caption: “Proteoglycans in cancer” target gene list for PsA only active, PsA common, and PsA only nonactive miRNA subsets  Click here for additional data file
Genes (131): ACTB, ACTG1, AKT1, AKT2, AKT3, ANK3, ARAF, ARHGEF1, ARHGEF12, BRAF, CAMK2B, CAMK2G, CASP3, CAV1, CAV2, CBL, CCND1, CD44, CDC42, CDKN1A, CTNNB1, CTTN, DDX5, DROSHA, EGFR, EIF4B, ELK1, ERBB2, ESR1, EZR, FAS, FGF2, FGFR1, FLNA, FLNB, FN1, FRS2, FZD1, FZD10, FZD3, FZD4, FZD5, FZD6, FZD7, GAB1, GRB2, HBEGF, HIF1A, HRAS, HSPB2, HSPG2, IGF1R, IGF2, IQGAP1, ITGA5, ITGAV, ITGB1, ITGB3, ITPR1, ITPR3, KRAS, LUM, MAPK1, MAPK13, MAPK3, MDM2, MET, MMP2, MMP9, MSN, MTOR, MYC, NRAS, PDPK1, PIK3CA, PIK3CB, PIK3CD, PIK3R1, PIK3R2, PIK3R3, PLAU, PLCE1, PLCG1, PPP1CA, PPP1CB, PPP1CC, PPP1R12A, PPP1R12B, PPP1R12C, PRKACA, PRKACB, PRKCA, PRKCB, PTCH1, PTPN11, PXN, RAC1, RAF1, RDX, RHOA, ROCK1, ROCK2, RPS6, RPS6KB1, RRAS2, SDC1, SDC2, SDC4, SLC9A1, SMAD2, SMO, SOS1, SOS2, SRC, STAT3, TFAP4, TGFB1, THBS1, TIAM1, TIMP3, TLR4, TNF, TP53, TWIST1, TWIST2, VAV2, VEGFA, VMP1, WNT10B, WNT3, WNT5A

Column: 7305380.f7.xlsx-Foglio1-Unnamed_3; 7305380.f7.xlsx-Foglio1-Unnamed_4
Caption: “Proteoglycans in cancer” target gene list for PsA only active, PsA common, and PsA only nonactive miRNA subsets  Click here for additional data file
Genes (28): ACTB, ACTG1, CCND1, CD44, CDKN1A, CTSL, FLNB, FN1, FZD3, GRB2, HSPG2, IGF1R, IGF2, ITGA5, MAPK3, MMP2, MYC, PAK1, PDPK1, PRKACA, PTPN6, RAF1, SLC9A1, SMAD2, SOS1, SRC, TIMP3, WNT10B

Column: 7305380.f7.xlsx-Foglio1-Unnamed_6; 7305380.f7.xlsx-Foglio1-Unnamed_7
Caption: “Proteoglycans in cancer” target gene list for PsA only active, PsA common, and PsA only nonactive miRNA subsets  Click here for additional data file
Genes (50): ACTB, ACTG1, AKT2, AKT3, ARHGEF12, CAMK2G, CBL, CCND1, CD63, CDKN1A, CTNNB1, EGFR, EIF4B, ERBB3, ERBB4, EZR, FAS, FN1, FRS2, HIF1A, HOXD10, HSPG2, IGF1R, IGF2, IQGAP1, ITGAV, ITGB1, LUM, MAP2K1, MAPK1, MDM2, MET, MSN, PDCD4, PIK3R3, PPP1CC, PRKACB, PRKX, RAC1, RHOA, ROCK1, RPS6, SDC4, SMAD2, THBS1, TLR2, TLR4, TWIST1, VEGFA, WNT2

Column: 7305380.f6.xlsx-Foglio1-SUPPLEMENTARY_TABLE_6_Target_genes_of_PsA_only_active_miRNAs_subset_belonging_to_WNT_signaling_pathway; 7305380.f6.xlsx-Foglio1-Unnamed_1
Caption: Target genes of PsA only active miRNAs subset belonging to WNT signaling pathway  Click here for additional data file
Genes (73): APC, AXIN1, BAMBI, BTRC, CAMK2B, CAMK2G, CCND1, CCND2, CCND3, CHD8, CREBBP, CSNK1A1, CSNK1E, CSNK2A1, CSNK2B, CTBP1, CTBP2, CTNNB1, CTNNBIP1, CUL1, CXXC4, DAAM1, DKK1, EP300, FBXW11, FOSL1, FRAT2, FZD1, FZD10, FZD3, FZD4, FZD5, FZD6, FZD7, GPC4, GSK3B, JUN, LRP6, MAP3K7, MAPK8, MAPK9, MMP7, MYC, NFATC2, NFATC3, NLK, PPARD, PPP3CA, PPP3R1, PRICKLE1, PRICKLE2, PRKACA, PRKACB, PRKCA, PRKCB, RAC1, RBX1, RHOA, ROCK2, SENP2, SKP1, SMAD3, SMAD4, TBL1X, TBL1XR1, TCF7, TCF7L1, TP53, VANGL1, VANGL2, WNT10B, WNT3, WNT5A

Column: 7305380.f4.xlsx-Foglio1-SUPPLEMENTARY_TABLE_4_TNF_signaling_pathway_target_genes_of_PsA_only_active_miRNAs; 7305380.f4.xlsx-Foglio1-Unnamed_1
Caption: TNF signaling pathway target genes of PsA only active miRNAs  Click here for additional data file
Genes (68): AKT1, AKT2, AKT3, ATF2, ATF4, CASP10, CASP3, CASP7, CASP8, CCL2, CEBPB, CHUK, CREB1, CREB3L2, CREB5, CSF1, CXCL2, CXCL5, DNM1L, EDN1, FAS, FOS, ICAM1, IKBKB, IL15, IL6, ITCH, JAG1, JUN, JUNB, LIF, MAP2K3, MAP2K4, MAP2K6, MAP3K14, MAP3K5, MAP3K7, MAP3K8, MAPK1, MAPK13, MAPK3, MAPK8, MAPK9, MMP14, MMP3, MMP9, NFKB1, NFKBIA, NOD2, PGAM5, PIK3CA, PIK3CB, PIK3CD, PIK3R1, PIK3R2, PIK3R3, PTGS2, RELA, RPS6KA4, RPS6KA5, SELE, TAB2, TAB3, TNF, TNFAIP3, TNFRSF1B, TRAF3, VCAM1

Column: 7305380.f5.xlsx-Foglio1-SUPPLEMENTARY_TABLE_5_MAPK_signaling_pathway_target_genes_of_PsA_only_active_miRNAs; 7305380.f5.xlsx-Foglio1-Unnamed_1
Caption: MAPK signaling pathway target genes of PsA only active miRNAs  Click here for additional data file
Genes (135): AKT1, AKT2, AKT3, ARRB1, ATF2, ATF4, BDNF, BRAF, CACNB1, CACNB2, CACNG8, CASP3, CDC25B, CDC42, CHUK, CRK, CRKL, DUSP1, DUSP10, DUSP16, DUSP2, DUSP3, DUSP4, DUSP5, DUSP6, DUSP7, EGFR, ELK1, ELK4, FAS, FGF13, FGF2, FGF5, FGFR1, FGFR2, FLNA, FLNB, FOS, GADD45A, GADD45B, GNA12, GNG12, GRB2, HRAS, HSPA1A, HSPA1B, HSPA2, HSPA8, HSPB1, IKBKB, IL1A, IL1R1, JUN, JUND, KRAS, MAP2K3, MAP2K4, MAP2K5, MAP2K6, MAP3K1, MAP3K11, MAP3K12, MAP3K13, MAP3K14, MAP3K2, MAP3K20, MAP3K4, MAP3K5, MAP3K6, MAP3K7, MAP3K8, MAP4K3, MAPK1, MAPK13, MAPK3, MAPK7, MAPK8, MAPK8IP2, MAPK8IP3, MAPK9, MAPKAPK2, MAPKAPK5, MECOM, MEF2C, MKNK1, MKNK2, MYC, NF1, NFATC3, NFKB1, NLK, NR4A1, NRAS, PAK2, PDGFA, PLA2G4F, PPM1A, PPM1B, PPP3CA, PPP3R1, PRKACA, PRKACB, PRKCA, PRKCB, PTPN7, RAC1, RAF1, RAP1A, RAP1B, RAPGEF2, RASA1, RASA2, RASGRP1, RELA, RPS6KA2, RPS6KA3, RPS6KA4, RPS6KA5, RPS6KA6, RRAS2, SOS1, SOS2, SRF, STK3, STK4, STMN1, TAB2, TAOK1, TAOK2, TAOK3, TGFB1, TGFBR1, TGFBR2, TNF, TP53

Column: 7305380.f8.xlsx-Foglio1-SUPPLEMENTARY_TABLE_8_List_of_DEGs_and_their_corrisponding_targeting_miRNAs_inversely_modulated_in_PsA
Caption: List of DEGs and their corresponding targeting miRNAs inversely modulated in PsA  Click here for additional data file
Genes (47): ARIH1, ATF5, ATP1B1, BAMBI, CDC40, CLEC5A, COL4A3, CTSZ, CXCL2, DOCK4, EMP1, EZR, FAF2, GOLGA2, GOLGA8A, HSPA1A, IFI16, IFIT1, IL1R1, IL6ST, ILF3, KCNA3, LMNA, LMNB1, MEF2A, MMP9, NET1, NKTR, OLR1, PPP1R10, PTPN13, RAB13, RYBP, SDC2, SDC4, SEC14L1, SH3BP4, SLC25A37, SLC39A8, SOCS6, SPP1, SRPRA, STK24, TBL1X, USP36, VPS13D, YWHAH
